Source: Rummagene, which extracts columns of genes from supplementary tables. Genes are given as human symbols even where the study used another organism, and not in the table's order.

Genes (12): A2M, G3BP1, G3BP2, HSPA1A, HSPA5, HSPA8, KRT9, NPM1, RPS12, TUBA1B, TUBB, TUBB4B
Column: pbio.3001425.s018.docx-0-Gene
Caption: MS identified native proteins that co-purified with the N protein in 1 M salt (**S3 Table**)  Proteins identified by MS in the high salt sample of N protein from human cells.(A) The proteins were ranked by SAF. These protein sequences were included in the CLMS search. Asterisks indicate exogenous proteins. (B) Cross-links between N and the G3BP1 and G3BP2 stress granule proteins identified in the qualitative CLMS experiment ranked by an SVM score. Values are frequency of detection (2 conditions with 2 replicates each). Xlink position indicates the amino acid number of the given protein sequence. SVM indicates the confidence that the cross-link is correctly identified. CLMS, cross-linking mass spectrometry; MS, mass spectrometry; N, nucleocapsid; SAF, spectral abundance factor; SVM, support vector machine.(DOCX)  Click here for additional data file

Paper: PMC8553124
